Paper: PMC3741365
Gene lists read by software from the paper's tables and supplementary files (Rummagene). Names were converted to human gene symbols, whatever the organism studied; row order is not kept.

Column: pone.0071211.s002.xlsx-Supp_Table_2-Table_S2_Single_SNP_analysis_for_entire_study_population_and_by_race_ethnic_group; pone.0071211.s003.xlsx-Supp_Table_3-Table_S3_Per_allele_associations_by_polyp_subsite; pone.0071211.s001.xlsx-Supp_Table_1-Table_S1_Genes_SNPs_included_in_study_and_minor_allele_frequencies
Caption: associations for adenoma risk among all individuals combined and by race/ethnicity are shown in **Table S2**  Single SNP analysis for entire study population and by race/ethnic group. (XLSX)  Click here for additional data file
Genes (14): SMUG1, NEIL1, NTHL1, POLD1, POLB, FEN1, LIG1, APEX1, MUTYH, NEIL2, LIG3, PARP1, XRCC1, OGG1
